Paper: PMC13675847
Gene lists read by software from the paper's tables and supplementary files (Rummagene). Names were converted to human gene symbols, whatever the organism studied; row order is not kept.

Column: mmc1.docx-2-Unnamed_0
Genes (10): TNF, IL10, CXCL8, IFNG, IL1B, IL7, IL6, IL17A, IL1RN, CCL7
